Gene lists read by software from the paper's tables and supplementary files (Rummagene). Names were converted to human gene symbols, whatever the organism studied; row order is not kept.

Genes (7): CYP27A1 FCGR1A MPO KIF11 FGFBP1 FCGBP AZU1
Column: fgene-17-1627091.nxml-TABLE_1-Genes

Genes (7): CD160 CTSG CRISPLD2 BPI DEFA4 CYP4F2 CEACAM8
Column: fgene-17-1627091.nxml-TABLE_1-Genes_1

Genes (5): KIF11 CYP27A1 CD160 CTSG BPI
Column: fgene-17-1627091.nxml-TABLE_2-Symbol; Table1.docx-0-Variables_1

Paper: PMC12875596
